Paper: PMC6036289
Source: Rummagene, which extracts columns of genes from supplementary tables. Genes are given as human symbols even where the study used another organism, and not in the table's order.

Column: fphar-09-00670.nxml--Gene_code
Caption: Table **1**  SwissTargetPrediction for curcuminMAPTTLR9MBNL1MBNL2MBNL3GLO1AKT1AKT2AKT3HSD17B3HSD17B12CRYZAPP
Genes (13): AKT2 HSD17B12 TLR9 MBNL2 AKT3 MAPT HSD17B3 MBNL1 GLO1 AKT1 APP MBNL3 CRYZ
